Paper: PMC12678501
Gene lists read by software from the paper's tables and supplementary files (Rummagene). Names were converted to human gene symbols, whatever the organism studied; row order is not kept.

Column: 41598_2025_27315_MOESM4_ESM.xlsx-A-Unnamed_11; 41598_2025_27315_MOESM4_ESM.xlsx-A-Unnamed_16
Genes (5): CD27 TNFRSF4 CD28 CD8A TNFRSF9

Column: 41598_2025_27315_MOESM4_ESM.xlsx-Cell_cluster_annotation-Marker_genes_for_cell_cluster_annotation
Genes (23): BCL7A ANKRD44 ANKRD13A BCAS4 AFF4 BACH2 ATP2B1 CD79A AIM2 MS4A1 ADAM28 AP1S3 ABCB4 ACSM3 ARID5B ARHGAP24 AIDA BCL11A CD19 BIRC3 BANK1 AFF3 BEND5

Column: 41598_2025_27315_MOESM4_ESM.xlsx-Cell_cluster_annotation-Unnamed_1
Genes (15): FCGR3A XCL2 PRF1 PTPRC CD2 NCAM1 KLRD1 CD160 CD3D CD3E NKG7 GNLY XCL1 KLRB1 CCL5

Column: 41598_2025_27315_MOESM4_ESM.xlsx-Cell_cluster_annotation-Unnamed_2
Genes (16): NCOR2 KLRG1 CD69 CD3D GZMK CTLA4 ENTPD1 TOX IL7R CD38 CD8A ITGAE MKI67 CCR4 PDCD1 CCL5

Column: 41598_2025_27315_MOESM4_ESM.xlsx-Cell_cluster_annotation-Unnamed_4
Genes (5): S100A8 CD14 FCN1 VCAN CD68

Column: 41598_2025_27315_MOESM4_ESM.xlsx-Cell_cluster_annotation-Unnamed_5
Genes (16): CD163 FOLR2 CD209 VSIR CSF1R SIGLEC1 MERTK C1QC C1QA TREM2 MSR1 S100A9 CCL2 AXL FGL2 C1QB

Column: 41598_2025_27315_MOESM4_ESM.xlsx-Cell_cluster_annotation-Unnamed_7
Genes (7): CD4 ITGAE CD3E CD3D KLRG1 IL7R CD69

Column: 41598_2025_27315_MOESM4_ESM.xlsx-Cell_cluster_annotation-Unnamed_8
Genes (5): TPSB2 KIT TPSAB1 FCER1A SLC18A2

Column: 41598_2025_27315_MOESM4_ESM.xlsx-Cell_cluster_annotation-Unnamed_9
Genes (5): HAVCR2 PDCD1 CTLA4 TIGIT LAG3

Column: 41598_2025_27315_MOESM4_ESM.xlsx-Cell_cluster_annotation-Unnamed_10
Genes (6): CD27 PRF1 IFNG GZMA CD8A MKI67

Column: 41598_2025_27315_MOESM4_ESM.xlsx-Cell_cluster_annotation-Unnamed_12
Genes (12): CDH1 ACTA2 SNAI1 CDH4 KRT19 OCLN EPCAM ZEB1 L1CAM KRT8 KRT18 SDC1

Column: 41598_2025_27315_MOESM4_ESM.xlsx-Cell_cluster_annotation-Unnamed_13
Genes (11): PODXL PTPRO ELF3 CA9 PAX8 COXFA4L2 KRAS SLC17A3 PAX2 HNF1B SLC31A2
